Paper: PMC9859931 (part 1 of 2)
Gene lists read by software from the paper's tables and supplementary files (Rummagene). Names were converted to human gene symbols, whatever the organism studied; row order is not kept.

Column: mmc6.xlsx-hepatic_functional_genes-Gene
Caption: Table S5. SiPer predictions and experimental validation for hepatocyte maturation
Genes (71): ABCA1 ACAA1 ACAA2 ACADM ACADS ACADSB ACAT1 ACOT12 ACOX1 ACOX2 ACSL1 ACSL5 ADH1B ADH1C ADH6 AKR1D1 ALDH1A1 ALDH2 ALDOB APOA1 APOA4 APOB APOC3 APOE APOF APOL1 CEBPA CPT2 CYP1A1 CYP2B6 CYP2C19 CYP2C8 CYP2C9 CYP2D6 CYP3A4 CYP3A5 DECR2 DHCR24 EHHADH FAAH FABP1 FBP1 GALM GCKR GPD1 GPX3 HMGCS2 HSD17B2 HSD17B3 IDH1 KLF15 MGST1 NPC1L1 NR0B2 NR1H3 NR1H4 NR1I2 PC PCK1 PDK4 PECR PKLR PON1 PPARA PROX1 SCAP SCARF1 SLC27A2 SORL1 SUCLG2 TM7SF2

Column: mmc6.xlsx-RT-qPCR_primer_sequences-Gene
Caption: Table S5. SiPer predictions and experimental validation for hepatocyte maturation
Genes (44): ABCB11 ACSL1 ALB ASL ASS1 ATF5 CA5A CEBPA CEBPB CPS1 CYP1A2 CYP27A1 CYP2B6 CYP2C19 CYP2C8 CYP2C9 CYP2D6 CYP3A4 CYP7A1 CYP8B1 F12 F2 FOXA1 FOXA3 GATA4 GLUL HLF HNF1A HNF4A NAGS NR0B2 NR1H4 NR1I2 NR1I3 NR5A2 ONECUT2 OTC PPARA RPL13A RXRA SLCO1B1 UGT1A1 UGT2B7 XBP1

Column: mmc6.xlsx-Predicted_signalling_proteins-Protein
Caption: Table S5. SiPer predictions and experimental validation for hepatocyte maturation
Genes (252): ABCC3 ABL1 ABL2 ADCY1 ADCY3 ADCY6 ADCY7 ADCY9 AGT AHR AHSG AKT1 ALB APOA1 APP ARNT ATM AURKA AXL BACE1 BACE2 BAD BAK1 BAX BCL2 BCL2L1 BCL2L11 BID BIRC5 BMP2 BRCA1 BTK CACNA1A CAMK2A CASP3 CASP7 CASP8 CASP9 CAV1 CCND1 CCNE1 CDC25C CDK1 CDK2 CDK4 CDK7 CDKN1B CEBPB CHEK1 CHEK2 CHUK CNR1 CREB1 CSNK1E CTNNB1 CTSB CTSD CTSL CXCL10 CXCL16 CXCL8 CXCR4 CYCS DDR1 DRD4 DYRK1A EDN1 EGF EGFR EIF2A EIF2AK4 EIF4EBP1 ELK1 EPHA2 EPHA5 EPHB4 ERBB2 ERBB3 ERBB4 ESR2 ESRRG F2 F3 FAS FASLG FGF2 FGFR1 FGFR2 FGFR3 FOS FOXO1 FOXO3 FYN GNAI1 GNAI2 GNAS GNG2 GRIK1 GRIK2 GRK2 GRM4 GRN GSK3A GSK3B H2AX HDAC1 HDAC9 HIF1A HIPK2 HIPK4 HNF4A HRAS HRH1 HSP90AA1 HSP90AB1 HSP90B1 HSPB1 HSPG2 HTR1D IFIH1 IGF1R IGFBP3 IKBKB IL6R IRAK4 IRF3 IRS1 IRS2 JAK1 JAK3 JUN KNG1 LPAR2 LPAR3 MAP2K1 MAP2K2 MAP2K5 MAP3K3 MAP3K4 MAP4K1 MAP4K2 MAP4K3 MAP4K5 MAPK1 MAPK12 MAPK14 MAPK3 MAPK8 MAPK9 MCL1 MINK1 MKNK1 MMP1 MMP7 MTOR MYC NFE2L2 NFKB1 NFKBIA NOS3 NOTCH1 NR0B2 NR1H3 NR1H4 NR2C2 NR2F1 NR2F2 NR2F6 NR3C1 NR3C2 NR6A1 OPRL1 OXTR PAK2 PAQR5 PCNA PDGFRB PDPK1 PER2 PIN1 PLAU PLCB2 PLCB3 POMC POU5F1 PPARA PPARD PPARG PRKAA1 PRKAA2 PRKAB1 PRKACA PRKAG1 PRKCA PRKCD PRKCZ PRKDC PTEN PTGER1 PTGER3 PTK2 RAF1 RARA RARB RARG RB1 RBL2 RELA RGS19 RIGI RIPK2 RPS6 RPS6KB1 RXRA RXRB SERPINA1 SIK2 SLC25A4 SLC9A1 SLCO1B1 SLK SP1 SPHK1 SPHK2 SPTAN1 SRC SRI SSTR1 STAT1 STAT3 STAT5B STK10 TFF1 TGFA TGFB1 TGFB2 THBS1 THRA THRB TLR3 TNFRSF1A TNFRSF1B TNFSF10 TP53 TRIM28 TUBA4A TUBB4A TYRO3 VDR VEGFA WEE1 YES1

Column: mmc4.xlsx-Human_iTF_1stTF_interactions-From
Caption: Table S3. List of interactions in prior knowledge networks
Genes (443): AFF1 AFF4 AHR AIRE AR ARNT ARX ASCL1 ATF1 ATF2 ATF3 ATF4 ATF6 ATF7 ATOH1 BACH1 BARX1 BATF BCL6 BHLHE40 BHLHE41 BMAL1 CBFB CDX2 CEBPA CEBPB CEBPD CEBPE CIC CLOCK CREB1 CREB3 CREB3L1 CREB3L2 CREB3L3 CREB3L4 CREB5 CREM CTCF CTCFL CUX1 DBP DDIT3 DEAF1 DLX1 DLX2 DLX3 DLX4 DLX5 DLX6 DMRT2 DMTF1 E2F1 E2F2 E2F3 E2F4 E2F5 E2F6 E2F7 EBF1 EBF2 EGR1 EGR2 EGR3 EGR4 EHF ELF1 ELF3 ELF4 ELK1 ELK3 ELK4 EMX2 EN1 EOMES EPAS1 ERF ESR1 ESR2 ESRRG ETS1 ETS2 ETV1 ETV4 ETV5 ETV6 EVX1 FEZF1 FEZF2 FLI1 FOS FOSB FOSL1 FOSL2 FOXA1 FOXA2 FOXA3 FOXC1 FOXC2 FOXD3 FOXE1 FOXF1 FOXF2 FOXG1 FOXH1 FOXI1 FOXI2 FOXJ1 FOXK2 FOXL1 FOXL2 FOXM1 FOXO1 FOXO3 FOXO4 FOXO6 FOXP1 FOXP3 GABPA GABPB1 GATA1 GATA2 GATA3 GATA4 GATA6 GBX2 GFI1 GLI1 GLI2 GLI3 GLIS2 GLIS3 GRHL2 GSC GTF2IRD1 HAND2 HBP1 HES1 HES5 HES6 HEY1 HEY2 HEYL HIC1 HIF1A HINFP HLF HLX HMGA1 HMGA2 HMGB1 HMGB2 HNF1A HNF4A HOXA10 HOXA11 HOXA13 HOXA2 HOXA3 HOXA5 HOXA7 HOXA9 HOXB13 HOXB3 HOXB4 HOXB5 HOXB7 HOXB9 HOXC11 HOXC6 HOXC9 HOXD13 HOXD8 HOXD9 HSF1 HSF2 HSF4 ID2 IKZF1 IKZF2 IKZF3 IRF1 IRF2 IRF3 IRF4 IRF5 IRF6 IRF7 IRF8 IRF9 IRX3 JDP2 JUN JUNB JUND KLF1 KLF10 KLF13 KLF2 KLF5 KLF6 LBX1 LEF1 LHX2 LHX6 LHX9 LMX1B LYL1 MAF MAFA MAFB MAFK MAX MAZ MBD1 MBD2 MECOM MEF2A MEF2B MEF2C MEF2D MEIS2 MITF MLX MLXIPL MNX1 MSC MSX1 MSX2 MTF1 MXD1 MYB MYBL1 MYBL2 MYC MYCN MYF5 MYF6 MYOD1 MYOG NEUROD2 NEUROG2 NEUROG3 NFAT5 NFATC1 NFATC2 NFATC3 NFATC4 NFE2 NFE2L1 NFE2L2 NFIA NFIC NFIL3 NFIX NFKB1 NFKB2 NFYA NFYB NFYC NHLH2 NKX2-1 NKX2-2 NKX2-3 NKX2-5 NKX3-1 NKX3-2 NKX6-1 NPAS2 NPAS4 NR0B2 NR1D1 NR1H2 NR1H3 NR1H4 NR2C2 NR2E1 NR2F1 NR2F2 NR2F6 NR3C1 NR3C2 NR4A1 NR4A2 NR5A1 NR6A1 NRF1 OLIG1 OLIG2 ONECUT1 ONECUT2 PAX1 PAX2 PAX3 PAX5 PAX6 PAX7 PAX8 PAX9 PDX1 PGR PHOX2A PHOX2B PITX1 PITX2 PKNOX1 PLAGL2 POU2F1 POU2F2 POU3F2 POU3F3 POU4F1 POU4F2 POU5F1 PPARA PPARD PPARG PRRX1 PTF1A RARA RARB RARG RAX RBPJ RBPJL REL RELA RELB RFX4 RORA RORB RORC RUNX1 RUNX2 RUNX3 RXRA RXRB RXRG SALL4 SATB1 SATB2 SHOX SHOX2 SIM1 SIX1 SIX2 SIX3 SMAD1 SMAD2 SMAD3 SMAD4 SMAD5 SMAD9 SNAI1 SNAI2 SOHLH2 SOX1 SOX15 SOX17 SOX18 SOX2 SOX4 SOX9 SP1 SP3 SP5 SP7 SPI1 SPIC SREBF1 SREBF2 SRF STAT1 STAT2 STAT3 STAT4 STAT5A STAT5B STAT6 TAL1 TBR1 TBX1 TBX2 TBX20 TBX21 TBX3 TBX4 TBX5 TBX6 TCF12 TCF3 TCF4 TCF7 TCF7L1 TCF7L2 TEAD1 TEAD2 TEAD3 TEAD4 TFAP2A TFAP2B TFAP2C TFCP2 TFDP1 TFEB TGIF1 THRA THRB TLX1 TLX3 TP53 TP63 TP73 TSC22D3 TWIST1 UBTF USF1 VAX1 VAX2 VDR VEZF1 VSX2 WT1 XBP1 YBX1 YY1 ZBTB16 ZBTB38 ZBTB4 ZEB1 ZEB2 ZFHX3 ZHX2 ZIC1 ZNF143 ZNF148 ZNF217 ZNF263 ZNF274 ZNF521 ZNF652 ZNF746 ZSCAN10

Column: mmc4.xlsx-Human_iTF_1stTF_interactions-To
Caption: Table S3. List of interactions in prior knowledge networks
Genes (1424): ABRA ABT1 ACTL6A ACTN2 ADNP AEBP1 AEBP2 AFF1 AFF2 AFF3 AFF4 AHR AHRR AIM2 AIP AIRE ALX1 ALX3 ANKRD1 ANP32A APBB3 APEX1 AR ARHGAP35 ARID1A ARID1B ARID2 ARID3A ARID3B ARID4A ARID4B ARID5A ARID5B ARNT ARNT2 ARX ASCL1 ASCL2 ASCL3 ASH1L ASH2L ATAD2 ATF1 ATF2 ATF3 ATF4 ATF5 ATF7 ATF7IP ATOH1 ATOH7 ATOH8 BACH1 BACH2 BAHD1 BANP BARHL1 BARHL2 BARX1 BARX2 BASP1 BATF BATF2 BATF3 BAZ1A BAZ1B BAZ2A BAZ2B BBX BCL10 BCL11A BCL11B BCL3 BCL6 BCL6B BCL9L BCOR BHLHA15 BHLHE22 BHLHE40 BHLHE41 BMAL1 BMAL2 BMI1 BNC1 BNC2 BNIP3 BPTF BRCA1 BRD3 BRD4 BRD7 BRDT BSX BTG1 C1D CALCOCO1 CAMTA2 CAND1 CARHSP1 CARM1 CASP8AP2 CBFB CBX1 CBX3 CBX4 CBX5 CBX7 CBX8 CCDC169-SOHLH2 CCNE1 CCT4 CDC5L CDIP1 CDK7 CDR2 CDX1 CDX2 CDX4 CEBPA CEBPB CEBPD CEBPE CEBPG CENPA CENPH CENPI CENPK CENPN CENPO CENPP CENPQ CENPU CERS2 CERS4 CERS5 CERS6 CHD1 CHD1L CHD2 CHD4 CHD5 CHD8 CHMP3 CHRAC1 CIAO1 CIC CIITA CITED1 CITED2 CLOCK CNOT1 CNOT3 CNOT4 COPS2 COPS5 CREB1 CREB3 CREB3L1 CREB3L2 CREB3L3 CREB3L4 CREB5 CREBBP CREBL2 CREG1 CREM CRIP2 CRTC1 CRX CSDC2 CSDE1 CSRP1 CSRP2 CSRP3 CTCF CTCFL CTNNB1 CUX1 CUX2 DBP DCAF6 DCC DDIT3 DDX1 DDX5 DDX54 DLX1 DLX2 DLX3 DLX4 DLX5 DLX6 DMAP1 DMRT1 DMRT2 DMRT3 DMRTA1 DMRTA2 DMRTC2 DMTF1 DNAJC2 DNMT3B DRGX DTX1 DYRK1B E2F1 E2F2 E2F3 E2F4 E2F5 E2F6 E2F7 E2F8 E4F1 EAF2 EBF1 EBF2 EBF3 EDF1 EED EGR1 EGR2 EGR3 EGR4 EHF ELF1 ELF2 ELF3 ELF4 ELF5 ELK1 ELK3 ELK4 EMX1 EMX2 EN1 EN2 ENO1 ENY2 EOMES EP300 EPAS1 ERF ERG ESR1 ESR2 ESRRA ESRRB ESRRG ESX1 ETS1 ETS2 ETV1 ETV2 ETV3 ETV4 ETV5 ETV6 ETV7 EVX1 EVX2 EZH1 EZH2 FERD3L FEV FEZF1 FEZF2 FGF2 FHL2 FIZ1 FLI1 FOS FOSB FOSL1 FOSL2 FOXA1 FOXA2 FOXA3 FOXB1 FOXB2 FOXC1 FOXC2 FOXD2 FOXD3 FOXD4L1 FOXD4L3 FOXD4L4 FOXE1 FOXF1 FOXF2 FOXG1 FOXH1 FOXI1 FOXI2 FOXJ1 FOXJ2 FOXJ3 FOXK1 FOXK2 FOXL1 FOXL2 FOXM1 FOXN1 FOXN2 FOXN3 FOXO1 FOXO3 FOXO4 FOXO6 FOXP1 FOXP2 FOXP3 FOXP4 FOXQ1 GABPA GABPB1 GATA1 GATA2 GATA3 GATA4 GATA5 GATA6 GATAD2B GBX1 GBX2 GCM1 GCM2 GFI1 GFI1B GLI1 GLI2 GLI3 GLI4 GLIS1 GLIS2 GLIS3 GMEB2 GMNN GPS2 GREB1 GRHL1 GRHL2 GRHL3 GRIP1 GSC GSX2 GTF2A1 GTF2A1L GTF2A2 GTF2F1 GTF2IRD1 GTF2IRD2 GTF3A GZF1 HAND1 HAND2 HBP1 HCFC1 HDAC1 HDAC2 HDAC3 HDAC4 HDAC5 HDAC7 HDAC8 HDAC9 HDX HELLS HELT HES1 HES2 HES3 HES4 HES5 HES6 HES7 HESX1 HEY1 HEY2 HEYL HHEX HIC1 HIC2 HIF1A HINFP HIPK2 HIRA HIVEP1 HIVEP2 HIVEP3 HJURP HLF HLTF HLX HMBOX1 HMG20A HMG20B HMGA1 HMGA2 HMGB1 HMGB2 HMGN2 HMGXB4 HMX1 HMX3 HNF1A HNF4A HNF4G HOPX HOXA1 HOXA10 HOXA11 HOXA13 HOXA2 HOXA3 HOXA4 HOXA5 HOXA6 HOXA7 HOXA9 HOXB1 HOXB13 HOXB2 HOXB3 HOXB4 HOXB5 HOXB6 HOXB7 HOXB8 HOXB9 HOXC10 HOXC11 HOXC12 HOXC13 HOXC4 HOXC5 HOXC6 HOXC8 HOXC9 HOXD1 HOXD10 HOXD11 HOXD12 HOXD13 HOXD3 HOXD4 HOXD8 HOXD9 HR HSBP1 HSF1 HSF2 HSF2BP HSF4 HSFX1 HSFX2 HTATIP2 HTT ICMT ID1 ID2 ID3 ID4 IFI16 IFNB1 IFT172 IKZF1 IKZF2 IKZF3 IKZF4 IKZF5 IL31RA ING4 INO80 INSM1 INSM2 IRF1 IRF2 IRF3 IRF4 IRF5 IRF6 IRF7 IRF8 IRF9 IRX1 IRX2 IRX3 IRX4 IRX5 IRX6 ISL1 ISL2 ITGB3BP JARID2 JDP2 JMJD1C JMJD4 JMY JUN JUNB JUND JUP KAT2A KAT2B KAT5 KAT6A KAT6B KAT7 KCNIP3 KDM1A KDM3A KDM3B KDM4A KDM4B KDM4D KDM5A KDM5B KDM5D KLF1 KLF10 KLF11 KLF12 KLF13 KLF15 KLF16 KLF17 KLF2 KLF3 KLF4 KLF5 KLF6 KLF7 KLF8 KLF9 KMT2A KMT2C KMT2E L3MBTL2 LBX1 LCORL LDB1 LDB2 LEF1 LHX2 LHX3 LHX4 LHX5 LHX6 LHX8 LHX9 LIN28A LIN28B LITAF LMCD1 LMO1 LMO4 LMX1A LMX1B LPIN2 LYL1 MAF MAFA MAFB MAFF MAFG MAFK MAML1 MAML2 MAP3K10 MAX MAZ MBD1 MBD2 MBD3 MBD4 MECOM MECP2 MED1 MED12 MED14 MED16 MED17 MED23 MED24 MED26 MED27 MED30 MEF2A MEF2B MEF2C MEF2D MEFV MEIS1 MEIS2 MEN1 MEOX1 MEOX2 MESP1 MESP2 METTL3 MGA MIS18A MIS18BP1 MITF MIXL1 MLX MLXIPL MMS19 MNDA MNT MNX1 MORF4L1 MORF4L2 MRTFA MRTFB MSC MSGN1 MSL3 MSX1 MSX2 MTA1 MTA2 MTA3 MTF1 MTF2 MXD1 MXD3 MXD4 MXI1 MYB MYBBP1A MYBL1 MYBL2 MYC MYCBP MYCL MYCN MYF5 MYF6 MYNN MYOD1 MYOG MYRF MYT1 MYT1L MZF1 NAB1 NAB2 NANOG NASP NCOA1 NCOA2 NCOA3 NCOA6 NCOR1 NCOR2 NEUROD1 NEUROD2 NEUROD4 NEUROD6 NEUROG1 NEUROG2 NEUROG3 NFAT5 NFATC1 NFATC2 NFATC3 NFATC4 NFE2 NFE2L1 NFE2L2 NFE2L3 NFIA NFIB NFIC NFIL3 NFIX NFKBIA NFKBIB NFKBIE NFX1 NFXL1 NFYA NFYB NFYC NHLH1 NHLH2 NKX2-1 NKX2-2 NKX2-3 NKX2-5 NKX2-8 NKX3-1 NKX3-2 NKX6-1 NKX6-2 NMI NOBOX NPAS2 NPAS3 NPAS4 NPAT NPM1 NR0B1 NR0B2 NR1D1 NR1D2 NR1H2 NR1H3 NR1H4 NR1I2 NR1I3 NR2C1 NR2C2 NR2E1 NR2F1 NR2F2 NR2F6 NR3C1 NR3C2 NR4A1 NR4A2 NR4A3 NR5A1 NR5A2 NR6A1 NRF1 NRG1 NRIP1 NRL NSD1 NSD2 OIP5 OLIG1 OLIG2 OLIG3 ONECUT1 ONECUT2 ONECUT3 OPTN OSR1 OSR2 OTP OTX1 OTX2 OVOL1 OVOL2 PATZ1 PAWR PAX1 PAX2 PAX3 PAX4 PAX5 PAX6 PAX7 PAX8 PAX9 PAXIP1 PBRM1 PBX1 PBX2 PBX3 PBXIP1 PDLIM1 PDLIM5 PDX1 PEG3 PEX14 PFDN5 PGR PHC1 PHOX2A PHOX2B PIAS1 PIAS2 PIAS3 PIAS4 PINX1 PIR PITX1 PITX2 PITX3 PKN1 PKNOX1 PLAG1 PLAGL1 PLAGL2 PLRG1 PMF1 PML PMS1 POU1F1 POU2AF1 POU2F1 POU2F2 POU3F1 POU3F2 POU3F3 POU3F4 POU4F1 POU4F2 POU4F3 POU5F1 POU6F2 PPARA PPARD PPARG PPARGC1A PPARGC1B PPP1R13L PQBP1 PRDM1 PRDM10 PRDM11 PRDM12 PRDM13 PRDM14 PRDM16 PRDM2 PRDM4 PRDM5 PRDM6 PRDM7 PRDM8 PREB PRKCB PROP1 PROX1 PRPF6 PRRX1 PSIP1 PSMC2 PSMC3 PSMC5 PSMD9 PTF1A PTTG1IP PUS1 PYHIN1 RAD54L2 RAN RARA RARB RARG RAX RB1 RBBP4 RBBP5 RBBP7 RBBP9 RBFOX2 RBL1 RBL2 RBM14 RBPJ RBPJL RBPMS RCOR1 RCOR2 REL RELA RELB REPIN1 RERE REST RFX1 RFX2 RFX3 RFX4 RFX5 RFX6 RFX8 RFXANK RHOXF2 RLIM RNF138 RNF14 RNF2 RNF20 RNF4 RORA RORB RORC RREB1 RSF1 RUNX1 RUNX2 RUNX3 RUVBL1 RXRA RXRB RXRG RYBP SALL1 SALL2 SALL3 SALL4 SAP18 SAP30 SAP30BP SART3 SATB1 SATB2 SCAI SCMH1 SCML2 SERTAD1 SERTAD2 SETD1A SETD1B SETD4 SETDB1 SETDB2 SF1 SHOX SHOX2 SIAH1 SIAH2 SIN3A SIN3B SIRT1 SIX1 SIX2 SIX3 SIX4 SIX5 SIX6 SKI SKIL SKOR1 SLC26A3 SMAD1 SMAD2 SMAD3 SMAD4 SMAD5 SMAD6 SMAD7 SMAD9 SMARCA1 SMARCA2 SMARCA4 SMARCA5 SMARCAD1 SMARCAL1 SMARCB1 SMARCC1 SMARCC2 SMARCD1 SMARCD2 SMARCD3 SMARCE1 SMYD1 SNAI1 SNAI2 SNAI3 SNAPC2 SND1 SNW1 SOHLH1 SOHLH2 SOX1 SOX10 SOX11 SOX12 SOX13 SOX14 SOX15 SOX17 SOX18 SOX2 SOX21 SOX3 SOX4 SOX5 SOX6 SOX7 SOX8 SOX9 SP1 SP100 SP110 SP140 SP2 SP3 SP4 SP5 SP7 SP8 SPDEF SPEN SPI1 SRCAP SREBF1 SREBF2 SRF SRSF2 SRY SS18 SSRP1 ST18 STAT1 STAT2 STAT3 STAT4 STAT5A STAT5B STAT6 SUB1 SUFU SUPT3H SUPT4H1 SUPT5H SUPT6H SUPT7L SUV39H1 SUV39H2 SYCP3 TADA3 TAF1 TAF10 TAF4 TAF5L TAF6L TAF7 TAL1 TAL2 TBL1X TBL1XR1 TBL1Y TBPL1 TBR1 TBX1 TBX10 TBX15 TBX18 TBX19 TBX2 TBX20 TBX21 TBX22 TBX3 TBX4 TBX5 TBX6 TBXT TCERG1 TCF12 TCF15 TCF20 TCF21 TCF3 TCF4 TCF7 TCF7L1 TCF7L2 TCFL5 TDP2 TEAD1 TEAD2 TEAD3 TEAD4 TEF TERF1 TERF2 TFAM TFAP2A TFAP2B TFAP2C TFAP2D TFAP2E TFAP4 TFB2M TFCP2 TFCP2L1 TFDP1 TFDP2 TFDP3 TFE3 TFEB TFEC TGFB1I1 TGIF1 TGIF2 TGIF2LX THAP1 THAP10 THAP11 THAP2 THAP3 THAP4 THAP6 THAP8 THAP9 THRA THRAP3 THRB TLE2 TLE5 TLX1 TLX2 TLX3 TMF1 TNP1 TOX TOX2 TOX3 TOX4 TP53 TP53BP2 TP63 TP73 TRIB3 TRIM22 TRIM24 TRIM28 TRIM32 TRIP10 TRIP11 TRIP13 TRIP4 TRIP6 TRPS1 TRRAP TSC22D1 TSC22D2 TSC22D3 TSC22D4 TSG101 TSHZ1 TTF1 TUB TULP1 TULP2 TULP3 TULP4 TWIST1 TWIST2 UBE2L3 UBE3A UBP1 UBTF UNCX URI1 USF1 USF2 USP16 USP21 USP22 UTF1 VAX1 VAX2 VDR VEZF1 VGLL2 VPS72 VSX1 VSX2 VTN WDR77 WIZ WNT4 WT1 WWC1 WWTR1 XBP1 YAP1 YBX1 YBX3 YEATS4 YWHAB YY1 ZBED4 ZBTB1 ZBTB10 ZBTB11 ZBTB14 ZBTB16 ZBTB17 ZBTB18 ZBTB2 ZBTB20 ZBTB21 ZBTB24 ZBTB25 ZBTB32 ZBTB33 ZBTB34 ZBTB35 ZBTB37 ZBTB4 ZBTB41 ZBTB43 ZBTB44 ZBTB46 ZBTB48 ZBTB49 ZBTB6 ZBTB7A ZBTB7B ZBTB7C ZEB1 ZEB2 ZFHX3 ZFHX4 ZFP1 ZFP14 ZFP2 ZFP28 ZFP3 ZFP37 ZFP42 ZFP57 ZFP62 ZFP64 ZFP69B ZFP82 ZFP91 ZFPM1 ZFPM2 ZFX ZFY ZHX1 ZHX2 ZIC1 ZIC2 ZIC3 ZIC4 ZIC5 ZKSCAN3 ZKSCAN7 ZMIZ1 ZMIZ2 ZMYM3 ZNF107 ZNF112 ZNF114 ZNF133 ZNF14 ZNF143 ZNF146 ZNF148 ZNF155 ZNF157 ZNF16 ZNF174 ZNF175 ZNF180 ZNF184 ZNF189 ZNF19 ZNF202 ZNF205 ZNF213 ZNF217 ZNF219 ZNF221 ZNF226 ZNF23 ZNF230 ZNF232 ZNF233 ZNF235 ZNF236 ZNF24 ZNF25 ZNF26 ZNF263 ZNF266 ZNF267 ZNF268 ZNF274 ZNF275 ZNF276 ZNF281 ZNF286A ZNF292 ZNF296 ZNF302 ZNF317 ZNF32 ZNF331 ZNF333 ZNF335 ZNF337 ZNF34 ZNF341 ZNF345 ZNF354A ZNF354B ZNF354C ZNF362 ZNF366 ZNF367 ZNF383 ZNF384 ZNF398 ZNF407 ZNF408 ZNF410 ZNF416 ZNF417 ZNF419 ZNF423 ZNF425 ZNF426 ZNF436 ZNF439 ZNF441 ZNF443 ZNF444 ZNF446 ZNF449 ZNF451 ZNF454 ZNF461 ZNF467 ZNF471 ZNF473 ZNF485 ZNF490 ZNF493 ZNF501 ZNF507 ZNF510 ZNF512 ZNF513 ZNF516 ZNF521 ZNF524 ZNF526 ZNF529 ZNF532 ZNF536 ZNF540 ZNF541 ZNF544 ZNF546 ZNF547 ZNF548 ZNF549 ZNF554 ZNF555 ZNF556 ZNF559 ZNF561 ZNF562 ZNF564 ZNF565 ZNF566 ZNF568 ZNF569 ZNF57 ZNF570 ZNF571 ZNF572 ZNF573 ZNF574 ZNF576 ZNF580 ZNF581 ZNF582 ZNF583 ZNF585A ZNF585B ZNF586 ZNF593 ZNF605 ZNF606 ZNF614 ZNF623 ZNF624 ZNF644 ZNF646 ZNF655 ZNF664 ZNF667 ZNF668 ZNF678 ZNF683 ZNF684 ZNF687 ZNF688 ZNF689 ZNF691 ZNF692 ZNF70 ZNF700 ZNF701 ZNF710 ZNF711 ZNF716 ZNF721 ZNF74 ZNF76 ZNF768 ZNF770 ZNF785 ZNF787 ZNF79 ZNF791 ZNF81 ZNF823 ZNF831 ZNF837 ZNF84 ZNF875 ZNF91 ZSCAN10 ZSCAN16 ZSCAN18 ZSCAN2 ZSCAN20 ZSCAN21 ZSCAN22 ZSCAN31 ZSCAN32 ZSCAN4 ZXDC ZYX ZZZ3

Column: mmc4.xlsx-Human_TF_hairball-From
Caption: Table S3. List of interactions in prior knowledge networks
Genes (654): ADNP AEBP1 AFF1 AFF4 AHR AHRR AIRE AR ARNT ARX ASCL1 ASCL2 ATF1 ATF2 ATF3 ATF4 ATF5 ATF6 ATF7 ATOH1 ATOH7 BACH1 BACH2 BARX1 BARX2 BATF BCL11B BCL3 BCL6 BHLHA15 BHLHE22 BHLHE40 BHLHE41 BMAL1 BMAL2 BNC1 BPTF BRCA1 CBFB CCDC169-SOHLH2 CDX1 CDX2 CDX4 CEBPA CEBPB CEBPD CEBPE CEBPG CIC CITED2 CLOCK CREB1 CREB3 CREB3L1 CREB3L2 CREB3L3 CREB3L4 CREB5 CREM CRX CTCF CTCFL CUX1 CUX2 DBP DDIT3 DEAF1 DLX1 DLX2 DLX3 DLX4 DLX5 DLX6 DMBX1 DMRT1 DMRT2 DMRTB1 DMTF1 E2F1 E2F2 E2F3 E2F4 E2F5 E2F6 E2F7 E2F8 E4F1 EBF1 EBF2 EGR1 EGR2 EGR3 EGR4 EHF ELF1 ELF3 ELF4 ELF5 ELK1 ELK3 ELK4 EMX2 EN1 ENO1 EOMES EPAS1 ERF ERG ESR1 ESR2 ESRRA ESRRB ESRRG ETS1 ETS2 ETV1 ETV2 ETV3 ETV4 ETV5 ETV6 EVX1 FEZF1 FEZF2 FLI1 FOS FOSB FOSL1 FOSL2 FOXA1 FOXA2 FOXA3 FOXC1 FOXC2 FOXD3 FOXE1 FOXF1 FOXF2 FOXG1 FOXH1 FOXI1 FOXI2 FOXJ1 FOXJ3 FOXK1 FOXK2 FOXL1 FOXL2 FOXM1 FOXN1 FOXN3 FOXO1 FOXO3 FOXO4 FOXO6 FOXP1 FOXP2 FOXP3 FOXQ1 GABPA GABPB1 GATA1 GATA2 GATA3 GATA4 GATA5 GATA6 GBX2 GFI1 GFI1B GLI1 GLI2 GLI3 GLIS1 GLIS2 GLIS3 GRHL2 GSC GTF2A1 GTF2IRD1 GZF1 HAND2 HBP1 HCFC1 HES1 HES5 HES6 HEY1 HEY2 HEYL HIC1 HIF1A HINFP HIVEP1 HIVEP2 HLF HLTF HLX HMG20B HMGA1 HMGA2 HMGB1 HMGB2 HNF1A HNF4A HNF4G HOXA1 HOXA10 HOXA11 HOXA13 HOXA2 HOXA3 HOXA5 HOXA7 HOXA9 HOXB1 HOXB13 HOXB2 HOXB3 HOXB4 HOXB5 HOXB7 HOXB9 HOXC11 HOXC13 HOXC6 HOXC9 HOXD13 HOXD4 HOXD8 HOXD9 HSF1 HSF2 HSF4 ID2 IKZF1 IKZF2 IKZF3 INSM1 IRF1 IRF2 IRF3 IRF4 IRF5 IRF6 IRF7 IRF8 IRF9 IRX3 ISL1 ISX JARID2 JDP2 JUN JUNB JUND KCNIP3 KLF1 KLF10 KLF11 KLF12 KLF13 KLF15 KLF17 KLF2 KLF3 KLF4 KLF5 KLF6 KLF8 KLF9 KMT2A LBX1 LEF1 LHX2 LHX3 LHX4 LHX6 LHX9 LMO1 LMX1A LMX1B LYL1 MAF MAFA MAFB MAFG MAFK MAX MAZ MBD1 MBD2 MECOM MECP2 MED1 MEF2A MEF2B MEF2C MEF2D MEIS1 MEIS2 MEN1 MEOX1 MESP1 MESP2 MITF MIXL1 MLX MLXIPL MNT MNX1 MRTFA MSC MSGN1 MSX1 MSX2 MTF1 MTF2 MXD1 MXD3 MXD4 MXI1 MYB MYBL1 MYBL2 MYC MYCN MYF5 MYF6 MYOD1 MYOG MZF1 NAB1 NAB2 NANOG NEUROD1 NEUROD2 NEUROD6 NEUROG1 NEUROG2 NEUROG3 NFAT5 NFATC1 NFATC2 NFATC3 NFATC4 NFE2 NFE2L1 NFE2L2 NFE2L3 NFIA NFIB NFIC NFIL3 NFIX NFKB1 NFKB2 NFYA NFYB NFYC NHLH2 NKX2-1 NKX2-2 NKX2-3 NKX2-5 NKX3-1 NKX3-2 NKX6-1 NKX6-2 NKX6-3 NPAS2 NPAS4 NR0B1 NR0B2 NR1D1 NR1D2 NR1H2 NR1H3 NR1H4 NR1I2 NR1I3 NR2C1 NR2C2 NR2E1 NR2F1 NR2F2 NR2F6 NR3C1 NR3C2 NR4A1 NR4A2 NR5A1 NR5A2 NR6A1 NRF1 NRL OLIG1 OLIG2 ONECUT1 ONECUT2 OSR1 OTX2 OVOL1 OVOL2 PATZ1 PAX1 PAX2 PAX3 PAX4 PAX5 PAX6 PAX7 PAX8 PAX9 PBX1 PBX2 PDX1 PEG3 PGR PHOX2A PHOX2B PITX1 PITX2 PITX3 PKNOX1 PLAGL1 PLAGL2 POU1F1 POU2AF1 POU2F1 POU2F2 POU3F1 POU3F2 POU3F3 POU3F4 POU4F1 POU4F2 POU5F1 POU6F1 PPARA PPARD PPARG PRDM1 PRDM14 PRDM16 PRDM2 PRDM5 PROP1 PROX1 PRRX1 PTF1A RARA RARB RARG RAX RB1 RBPJ RBPJL REL RELA RELB REST RFX1 RFX2 RFX3 RFX4 RFX6 RORA RORB RORC RREB1 RUNX1 RUNX2 RUNX3 RXRA RXRB RXRG SALL1 SALL2 SALL4 SATB1 SATB2 SHOX SHOX2 SIM1 SIX1 SIX2 SIX3 SIX4 SMAD1 SMAD2 SMAD3 SMAD4 SMAD5 SMAD9 SMARCA1 SNAI1 SNAI2 SOHLH1 SOHLH2 SOX1 SOX10 SOX11 SOX12 SOX13 SOX15 SOX17 SOX18 SOX2 SOX21 SOX3 SOX30 SOX4 SOX5 SOX6 SOX7 SOX9 SP1 SP2 SP3 SP4 SP5 SP7 SP8 SPDEF SPI1 SPIC SREBF1 SREBF2 SRF SRY STAT1 STAT2 STAT3 STAT4 STAT5A STAT5B STAT6 TAF1 TAF10 TAF4 TAF9B TAL1 TBR1 TBX1 TBX18 TBX2 TBX20 TBX21 TBX3 TBX4 TBX5 TBX6 TBXT TCERG1 TCF12 TCF15 TCF20 TCF21 TCF3 TCF4 TCF7 TCF7L1 TCF7L2 TEAD1 TEAD2 TEAD3 TEAD4 TFAP2A TFAP2B TFAP2C TFAP2D TFAP4 TFCP2 TFCP2L1 TFDP1 TFE3 TFEB TGIF1 THAP1 THAP11 THRA THRB TLX1 TLX3 TP53 TP63 TP73 TRPS1 TSC22D3 TWIST1 TWIST2 UBP1 UBTF USF1 USF2 VAX1 VAX2 VDR VENTX VEZF1 VSX2 WT1 XBP1 YAP1 YBX1 YBX3 YY1 YY2 ZBTB14 ZBTB16 ZBTB17 ZBTB18 ZBTB2 ZBTB20 ZBTB33 ZBTB38 ZBTB4 ZBTB7A ZBTB7B ZEB1 ZEB2 ZFAT ZFHX3 ZFP42 ZFP64 ZFPM2 ZFX ZHX2 ZIC1 ZIC2 ZIC3 ZKSCAN3 ZNF143 ZNF148 ZNF202 ZNF217 ZNF24 ZNF260 ZNF263 ZNF274 ZNF281 ZNF304 ZNF322 ZNF335 ZNF423 ZNF48 ZNF513 ZNF516 ZNF521 ZNF652 ZNF746 ZSCAN10 ZXDC

Column: mmc4.xlsx-Human_TF_hairball-To
Caption: Table S3. List of interactions in prior knowledge networks
Genes (1444): ABRA ABT1 ACTL6A ACTN2 ADNP AEBP1 AEBP2 AFF1 AFF2 AFF3 AFF4 AHR AHRR AIM2 AIP AIRE ALX1 ALX3 ALX4 ANKRD1 ANP32A APBB3 APEX1 AR ARHGAP35 ARID1A ARID1B ARID2 ARID3A ARID3B ARID4A ARID4B ARID5A ARID5B ARNT ARNT2 ARX ASCL1 ASCL2 ASCL3 ASH1L ASH2L ATAD2 ATF1 ATF2 ATF3 ATF4 ATF5 ATF7 ATF7IP ATOH1 ATOH7 ATOH8 BACH1 BACH2 BAHD1 BANP BARHL1 BARHL2 BARX1 BARX2 BASP1 BATF BATF2 BATF3 BAZ1A BAZ1B BAZ2A BAZ2B BBX BCL10 BCL11A BCL11B BCL3 BCL6 BCL6B BCL9L BCOR BHLHA15 BHLHE22 BHLHE23 BHLHE40 BHLHE41 BMAL1 BMAL2 BMI1 BNC1 BNC2 BNIP3 BPTF BRCA1 BRD3 BRD4 BRD7 BRDT BSX BTG1 C1D CALCOCO1 CAMTA1 CAMTA2 CAND1 CARHSP1 CARM1 CASP8AP2 CBFB CBX1 CBX3 CBX4 CBX5 CBX7 CBX8 CCDC169-SOHLH2 CCNE1 CCT4 CDC5L CDIP1 CDK7 CDR2 CDX1 CDX2 CDX4 CEBPA CEBPB CEBPD CEBPE CEBPG CENPA CENPH CENPI CENPK CENPN CENPO CENPP CENPQ CENPU CERS2 CERS4 CERS5 CERS6 CHD1 CHD1L CHD2 CHD4 CHD5 CHD8 CHMP3 CHRAC1 CIAO1 CIC CIITA CITED1 CITED2 CLOCK CNOT1 CNOT3 CNOT4 COPS2 COPS5 CREB1 CREB3 CREB3L1 CREB3L2 CREB3L3 CREB3L4 CREB5 CREBBP CREBL2 CREG1 CREM CRIP2 CRTC1 CRX CSDC2 CSDE1 CSRP1 CSRP2 CSRP3 CTCF CTCFL CTNNB1 CUX1 CUX2 DBP DBX1 DBX2 DCAF6 DCC DDIT3 DDX1 DDX5 DDX54 DLX1 DLX2 DLX3 DLX4 DLX5 DLX6 DMAP1 DMRT1 DMRT2 DMRT3 DMRTA1 DMRTA2 DMRTC2 DMTF1 DNAJC2 DNMT3B DRGX DTX1 DYRK1B E2F1 E2F2 E2F3 E2F4 E2F5 E2F6 E2F7 E2F8 E4F1 EAF2 EBF1 EBF2 EBF3 EDF1 EED EGR1 EGR2 EGR3 EGR4 EHF ELF1 ELF2 ELF3 ELF4 ELF5 ELK1 ELK3 ELK4 EMX1 EMX2 EN1 EN2 ENO1 ENY2 EOMES EP300 EPAS1 ERF ERG ESR1 ESR2 ESRRA ESRRB ESRRG ESX1 ETS1 ETS2 ETV1 ETV2 ETV3 ETV4 ETV5 ETV6 ETV7 EVX1 EVX2 EZH1 EZH2 FERD3L FEV FEZF1 FEZF2 FGF2 FHL2 FIZ1 FLI1 FOS FOSB FOSL1 FOSL2 FOXA1 FOXA2 FOXA3 FOXB1 FOXB2 FOXC1 FOXC2 FOXD2 FOXD3 FOXD4L1 FOXD4L3 FOXD4L4 FOXE1 FOXE3 FOXF1 FOXF2 FOXG1 FOXH1 FOXI1 FOXI2 FOXJ1 FOXJ2 FOXJ3 FOXK1 FOXK2 FOXL1 FOXL2 FOXM1 FOXN1 FOXN2 FOXN3 FOXO1 FOXO3 FOXO4 FOXO6 FOXP1 FOXP2 FOXP3 FOXP4 FOXQ1 GABPA GABPB1 GATA1 GATA2 GATA3 GATA4 GATA5 GATA6 GATAD2B GBX1 GBX2 GCM1 GCM2 GFI1 GFI1B GLI1 GLI2 GLI3 GLI4 GLIS1 GLIS2 GLIS3 GMEB2 GMNN GPS2 GREB1 GRHL1 GRHL2 GRHL3 GRIP1 GSC GSX2 GTF2A1 GTF2A1L GTF2A2 GTF2F1 GTF2IRD1 GTF2IRD2 GTF3A GZF1 HAND1 HAND2 HBP1 HCFC1 HDAC1 HDAC2 HDAC3 HDAC4 HDAC5 HDAC7 HDAC8 HDAC9 HDX HELLS HELT HES1 HES2 HES3 HES4 HES5 HES6 HES7 HESX1 HEY1 HEY2 HEYL HHEX HIC1 HIC2 HIF1A HINFP HIPK2 HIRA HIVEP1 HIVEP2 HIVEP3 HJURP HLF HLTF HLX HMBOX1 HMG20A HMG20B HMGA1 HMGA2 HMGB1 HMGB2 HMGN2 HMGXB4 HMX1 HMX3 HNF1A HNF4A HNF4G HOPX HOXA1 HOXA10 HOXA11 HOXA13 HOXA2 HOXA3 HOXA4 HOXA5 HOXA6 HOXA7 HOXA9 HOXB1 HOXB13 HOXB2 HOXB3 HOXB4 HOXB5 HOXB6 HOXB7 HOXB8 HOXB9 HOXC10 HOXC11 HOXC12 HOXC13 HOXC4 HOXC5 HOXC6 HOXC8 HOXC9 HOXD1 HOXD10 HOXD11 HOXD12 HOXD13 HOXD3 HOXD4 HOXD8 HOXD9 HR HSBP1 HSF1 HSF2 HSF2BP HSF4 HSFX1 HSFX2 HTATIP2 HTT ICMT ID1 ID2 ID3 ID4 IFI16 IFNB1 IFT172 IKZF1 IKZF2 IKZF3 IKZF4 IKZF5 IL31RA ING4 INO80 INSM1 INSM2 IRF1 IRF2 IRF3 IRF4 IRF5 IRF6 IRF7 IRF8 IRF9 IRX1 IRX2 IRX3 IRX4 IRX5 IRX6 ISL1 ISL2 ITGB3BP JARID2 JDP2 JMJD1C JMJD4 JMY JUN JUNB JUND JUP KAT2A KAT2B KAT5 KAT6A KAT6B KAT7 KCNIP3 KDM1A KDM3A KDM3B KDM4A KDM4B KDM4D KDM5A KDM5B KDM5D KLF1 KLF10 KLF11 KLF12 KLF13 KLF15 KLF16 KLF17 KLF2 KLF3 KLF4 KLF5 KLF6 KLF7 KLF8 KLF9 KMT2A KMT2C KMT2E L3MBTL2 LBX1 LCORL LDB1 LDB2 LEF1 LHX2 LHX3 LHX4 LHX5 LHX6 LHX8 LHX9 LIN28A LIN28B LITAF LMCD1 LMO1 LMO4 LMX1A LMX1B LPIN2 LYL1 MAF MAFA MAFB MAFF MAFG MAFK MAML1 MAML2 MAML3 MAP3K10 MAX MAZ MBD1 MBD2 MBD3 MBD4 MECOM MECP2 MED1 MED12 MED13 MED14 MED15 MED16 MED17 MED23 MED24 MED26 MED27 MED30 MEF2A MEF2B MEF2C MEF2D MEFV MEIS1 MEIS2 MEN1 MEOX1 MEOX2 MESP1 MESP2 METTL3 MGA MIS18A MIS18BP1 MITF MIXL1 MLX MLXIPL MMS19 MNDA MNT MNX1 MORF4L1 MORF4L2 MRTFA MRTFB MSC MSGN1 MSL3 MSX1 MSX2 MTA1 MTA2 MTA3 MTF1 MTF2 MXD1 MXD3 MXD4 MXI1 MYB MYBBP1A MYBL1 MYBL2 MYC MYCBP MYCL MYCN MYF5 MYF6 MYNN MYOD1 MYOG MYRF MYT1 MYT1L MZF1 NAB1 NAB2 NANOG NASP NCOA1 NCOA2 NCOA3 NCOA6 NCOR1 NCOR2 NEUROD1 NEUROD2 NEUROD4 NEUROD6 NEUROG1 NEUROG2 NEUROG3 NFAT5 NFATC1 NFATC2 NFATC3 NFATC4 NFE2 NFE2L1 NFE2L2 NFE2L3 NFIA NFIB NFIC NFIL3 NFIX NFKBIA NFKBIB NFKBIE NFX1 NFXL1 NFYA NFYB NFYC NHLH1 NHLH2 NKX2-1 NKX2-2 NKX2-3 NKX2-5 NKX2-6 NKX2-8 NKX3-1 NKX3-2 NKX6-1 NKX6-2 NMI NOBOX NPAS2 NPAS3 NPAS4 NPAT NPM1 NR0B1 NR0B2 NR1D1 NR1D2 NR1H2 NR1H3 NR1H4 NR1I2 NR1I3 NR2C1 NR2C2 NR2E1 NR2F1 NR2F2 NR2F6 NR3C1 NR3C2 NR4A1 NR4A2 NR4A3 NR5A1 NR5A2 NR6A1 NRF1 NRG1 NRIP1 NRL NSD1 NSD2 OIP5 OLIG1 OLIG2 OLIG3 ONECUT1 ONECUT2 ONECUT3 OPTN OSR1 OSR2 OTP OTX1 OTX2 OVOL1 OVOL2 PATZ1 PAWR PAX1 PAX2 PAX3 PAX4 PAX5 PAX6 PAX7 PAX8 PAX9 PAXIP1 PBRM1 PBX1 PBX2 PBX3 PBXIP1 PDLIM1 PDLIM5 PDX1 PEG3 PEX14 PFDN5 PGR PHC1 PHOX2A PHOX2B PIAS1 PIAS2 PIAS3 PIAS4 PINX1 PIR PITX1 PITX2 PITX3 PKN1 PKNOX1 PKNOX2 PLAG1 PLAGL1 PLAGL2 PLRG1 PMF1 PML PMS1 POU1F1 POU2AF1 POU2F1 POU2F2 POU2F3 POU3F1 POU3F2 POU3F3 POU3F4 POU4F1 POU4F2 POU4F3 POU5F1 POU6F2 PPARA PPARD PPARG PPARGC1A PPARGC1B PPP1R13L PQBP1 PRDM1 PRDM10 PRDM11 PRDM12 PRDM13 PRDM14 PRDM16 PRDM2 PRDM4 PRDM5 PRDM6 PRDM7 PRDM8 PREB PRKCB PROP1 PROX1 PRPF6 PRRX1 PSIP1 PSMC2 PSMC3 PSMC5 PSMD9 PTF1A PTTG1IP PUS1 PYHIN1 RAD54L2 RAN RARA RARB RARG RAX RB1 RBBP4 RBBP5 RBBP7 RBBP9 RBFOX2 RBL1 RBL2 RBM14 RBPJ RBPJL RBPMS RCOR1 RCOR2 REL RELA RELB REPIN1 RERE REST RFX1 RFX2 RFX3 RFX4 RFX5 RFX6 RFX7 RFX8 RFXANK RHOXF2 RLIM RNF138 RNF14 RNF2 RNF20 RNF4 RORA RORB RORC RREB1 RSF1 RUNX1 RUNX2 RUNX3 RUVBL1 RXRA RXRB RXRG RYBP SALL1 SALL2 SALL3 SALL4 SAP18 SAP30 SAP30BP SART3 SATB1 SATB2 SCAI SCMH1 SCML2 SERTAD1 SERTAD2 SETD1A SETD1B SETD4 SETDB1 SETDB2 SF1 SHOX SHOX2 SIAH1 SIAH2 SIN3A SIN3B SIRT1 SIX1 SIX2 SIX3 SIX4 SIX5 SIX6 SKI SKIL SKOR1 SLC26A3 SMAD1 SMAD2 SMAD3 SMAD4 SMAD5 SMAD6 SMAD7 SMAD9 SMARCA1 SMARCA2 SMARCA4 SMARCA5 SMARCAD1 SMARCAL1 SMARCB1 SMARCC1 SMARCC2 SMARCD1 SMARCD2 SMARCD3 SMARCE1 SMYD1 SNAI1 SNAI2 SNAI3 SNAPC2 SND1 SNW1 SOHLH1 SOHLH2 SOX1 SOX10 SOX11 SOX12 SOX13 SOX14 SOX15 SOX17 SOX18 SOX2 SOX21 SOX3 SOX4 SOX5 SOX6 SOX7 SOX8 SOX9 SP1 SP100 SP110 SP140 SP140L SP2 SP3 SP4 SP5 SP6 SP7 SP8 SPDEF SPEN SPI1 SRCAP SREBF1 SREBF2 SRF SRSF2 SRY SS18 SSRP1 ST18 STAT1 STAT2 STAT3 STAT4 STAT5A STAT5B STAT6 SUB1 SUFU SUPT3H SUPT4H1 SUPT5H SUPT6H SUPT7L SUV39H1 SUV39H2 SYCP3 TADA3 TAF1 TAF10 TAF4 TAF5L TAF6L TAF7 TAL1 TAL2 TBL1X TBL1XR1 TBL1Y TBPL1 TBR1 TBX1 TBX10 TBX15 TBX18 TBX19 TBX2 TBX20 TBX21 TBX22 TBX3 TBX4 TBX5 TBX6 TBXT TCERG1 TCF12 TCF15 TCF20 TCF21 TCF3 TCF4 TCF7 TCF7L1 TCF7L2 TCFL5 TDP2 TEAD1 TEAD2 TEAD3 TEAD4 TEF TERF1 TERF2 TFAM TFAP2A TFAP2B TFAP2C TFAP2D TFAP2E TFAP4 TFB2M TFCP2 TFCP2L1 TFDP1 TFDP2 TFDP3 TFE3 TFEB TFEC TGFB1I1 TGIF1 TGIF2 TGIF2LX THAP1 THAP10 THAP11 THAP2 THAP3 THAP4 THAP6 THAP8 THAP9 THRA THRAP3 THRB TLE2 TLE5 TLX1 TLX2 TLX3 TMF1 TNP1 TOX TOX2 TOX3 TOX4 TP53 TP53BP2 TP63 TP73 TRIB3 TRIM22 TRIM24 TRIM28 TRIM32 TRIP10 TRIP11 TRIP13 TRIP4 TRIP6 TRPS1 TRRAP TSC22D1 TSC22D2 TSC22D3 TSC22D4 TSG101 TSHZ1 TTF1 TUB TULP1 TULP2 TULP3 TULP4 TWIST1 TWIST2 UBE2L3 UBE3A UBP1 UBTF UNCX URI1 USF1 USF2 USP16 USP21 USP22 UTF1 VAX1 VAX2 VDR VEZF1 VGLL2 VPS72 VSX1 VSX2 VTN WDR77 WIZ WNT4 WT1 WWC1 WWTR1 XBP1 YAP1 YBX1 YBX3 YEATS4 YWHAB YY1 YY2 ZBED4 ZBTB1 ZBTB10 ZBTB11 ZBTB14 ZBTB16 ZBTB17 ZBTB18 ZBTB2 ZBTB20 ZBTB21 ZBTB24 ZBTB25 ZBTB32 ZBTB33 ZBTB34 ZBTB35 ZBTB37 ZBTB4 ZBTB41 ZBTB43 ZBTB44 ZBTB46 ZBTB48 ZBTB49 ZBTB6 ZBTB7A ZBTB7B ZBTB7C ZEB1 ZEB2 ZFHX3 ZFHX4 ZFP1 ZFP14 ZFP2 ZFP28 ZFP3 ZFP37 ZFP42 ZFP57 ZFP62 ZFP64 ZFP69B ZFP82 ZFP91 ZFPM1 ZFPM2 ZFX ZFY ZHX1 ZHX2 ZIC1 ZIC2 ZIC3 ZIC4 ZIC5 ZKSCAN3 ZKSCAN7 ZMIZ1 ZMIZ2 ZMYM3 ZNF107 ZNF112 ZNF114 ZNF133 ZNF14 ZNF143 ZNF146 ZNF148 ZNF155 ZNF157 ZNF16 ZNF174 ZNF175 ZNF180 ZNF184 ZNF189 ZNF19 ZNF202 ZNF205 ZNF213 ZNF217 ZNF219 ZNF22 ZNF221 ZNF226 ZNF23 ZNF230 ZNF232 ZNF233 ZNF235 ZNF236 ZNF24 ZNF25 ZNF26 ZNF263 ZNF266 ZNF267 ZNF268 ZNF274 ZNF275 ZNF276 ZNF281 ZNF286A ZNF292 ZNF296 ZNF302 ZNF317 ZNF32 ZNF331 ZNF333 ZNF335 ZNF337 ZNF34 ZNF341 ZNF345 ZNF354A ZNF354B ZNF354C ZNF358 ZNF362 ZNF366 ZNF367 ZNF383 ZNF384 ZNF398 ZNF407 ZNF408 ZNF410 ZNF416 ZNF417 ZNF419 ZNF423 ZNF425 ZNF426 ZNF436 ZNF439 ZNF441 ZNF443 ZNF444 ZNF446 ZNF449 ZNF451 ZNF454 ZNF461 ZNF467 ZNF471 ZNF473 ZNF485 ZNF490 ZNF493 ZNF501 ZNF507 ZNF510 ZNF512 ZNF513 ZNF516 ZNF521 ZNF524 ZNF526 ZNF529 ZNF532 ZNF536 ZNF540 ZNF541 ZNF544 ZNF546 ZNF547 ZNF548 ZNF549 ZNF554 ZNF555 ZNF556 ZNF559 ZNF561 ZNF562 ZNF564 ZNF565 ZNF566 ZNF568 ZNF569 ZNF57 ZNF570 ZNF571 ZNF572 ZNF573 ZNF574 ZNF576 ZNF577 ZNF580 ZNF581 ZNF582 ZNF583 ZNF585A ZNF585B ZNF586 ZNF593 ZNF605 ZNF606 ZNF614 ZNF623 ZNF624 ZNF644 ZNF646 ZNF655 ZNF664 ZNF667 ZNF668 ZNF678 ZNF683 ZNF684 ZNF687 ZNF688 ZNF689 ZNF691 ZNF692 ZNF70 ZNF700 ZNF701 ZNF710 ZNF711 ZNF716 ZNF721 ZNF74 ZNF76 ZNF768 ZNF770 ZNF780A ZNF785 ZNF787 ZNF79 ZNF791 ZNF81 ZNF823 ZNF831 ZNF837 ZNF84 ZNF875 ZNF91 ZSCAN10 ZSCAN16 ZSCAN18 ZSCAN2 ZSCAN20 ZSCAN21 ZSCAN22 ZSCAN31 ZSCAN32 ZSCAN4 ZXDC ZYX ZZZ3
